Paper: PMC6186264
Gene lists read by software from the paper's tables and supplementary files (Rummagene). Names were converted to human gene symbols, whatever the organism studied; row order is not kept.

Column: v1.xml-Table_1-Mutation
Genes (7): CRB1 EYS PRPF31 RHO RPGR RPGRIP1 USH2A
